Gene lists read by software from the paper's tables and supplementary files (Rummagene). Names were converted to human gene symbols, whatever the organism studied; row order is not kept.

Genes (103): A2M, ACE2, ACTC1, ACTG2, ADAMTS15, AHSG, AMH, AMHR2, ANGPTL1, ANK1, APOA1, APOA2, ARX, BLVRB, BOC, CA13, CEBPA, CLCNKB, CLTRN, CLU, COL11A1, COL8A2, COL9A1, CPA3, CRABP2, CSRP2, CTH, CYGB, DNAH5, EIF4A2, ELN, EMX1, EPB42, EPOR, ESPNL, FAP, FTCD, GALNT5, GGT1, GPX3, GRTP1, GYS2, HOXC10, HPGDS, HSD17B1, IFIT5, IFRD1, INHA, JPH2, KDM6B, KEL, MATN4, MDGA1, MMP23B, MPO, MXRA5, MYBL2, MYCL, MYO18B, NAGLU, NEFL, NEFM, NPTX1, NRN1, PCYOX1, PIWIL1, PLP1, PNMT, PRSS35, PSAT1, PTPRZ1, RASL11B, SCN1A, SCRN1, SLC1A4, SLC23A1, SLC26A9, SLC4A1, SLC4A4, SLC5A8, SLC6A15, SLC6A18, SLC6A19, SPOCK2, SPTB, ST6GALNAC2, STAR, TAGLN, TAP2, TDRKH, TEX11, TGM3, THBS2, TNMD, TNNI2, TRPC4AP, TSPAN9, TTLL9, UCHL1, UCP2, UNC80, UPK1B, UPK3A
Column: 12864_2016_2396_MOESM6_ESM.xlsx-Additional_file_5-Unnamed_4

Genes (57): ACAT2, ADAMTS15, ANGPTL1, ARSD, BGN, C1QTNF2, C7, CMTM3, COL11A1, COL6A3, COL8A2, CRABP2, CRISPLD2, CSRP2, DKK2, DNAI1, EBF3, EDNRA, ELN, FABP4, FAP, FN1, GLT8D2, HEMGN, HPGDS, HSD17B1, HSPB1, HTRA3, IGSF10, KDM6B, LRIG3, LSS, LUM, MAMDC2, MCM8, MOXD1, MXRA5, MYBL2, MYH11, NUAK1, PCDH18, PGM5, PI15, PRSS35, RASL11B, RINT1, SCG5, SMAD1, STARD5, TAGLN, TGFB2, TGFBI, TGM3, THBD, THBS2, TNNI3, UCHL1
Column: 12864_2016_2396_MOESM4_ESM.xlsx-Additional_file_3-Unnamed_1

Genes (40): ALDOB, AMH, BLNK, BMP15, CDHR5, CEBPA, DBH, EIF4A2, ESPNL, FDXR, FTCD, FZD5, GALNT5, GPLD1, GUCY2C, IFIT5, IFRD1, JPH2, KIF24, KMO, MYO18B, NPC1, PALMD, PCYOX1, PDZD7, PHF1, PPP1R36, RIMS1, SLC15A2, SLC18A1, SLC1A4, SLC45A1, SOAT1, STAR, TAGLN3, TMPRSS9, TRPC4AP, UCP2, UPK3A, WDR6
Column: 12864_2016_2396_MOESM4_ESM.xlsx-Additional_file_3-Unnamed_7

Genes (48): ACE2, ADAMTS15, ANGPTL1, APOA2, BEAN1, CADPS, CLN3, COL11A1, CTH, DECR2, DNAH5, ELN, EMX1, FAP, GLUD1, GPD2, GRTP1, GSTA4, GYS2, HOXB3, HPGDS, JPH2, KDM6B, MAMDC2, MPI, NCKAP5L, NEFL, NEFM, RRM2B, SCN1A, SCRN1, SLC25A47, SLC26A9, SLC35F2, SLC4A4, SLC5A8, SLC6A15, SLC6A18, SLC6A19, SPOCK2, STEAP4, TAP2, TGM3, THBS2, TTLL9, UNC80, WDR26, ZBTB6
Column: 12864_2016_2396_MOESM4_ESM.xlsx-Additional_file_3-Unnamed_13

Genes (58): A2M, ACTC1, AHSA1, AMH, AMHR2, ANK1, APOA1, BLVRB, BOC, BRINP2, CA13, CABP1, CEBPA, CLU, COLGALT1, CPXM2, CYGB, DHH, DMRT1, DNAJA4, EIF4A2, ENPP2, EPB42, EPOR, GAS2L2, HPD, HSD17B1, HSP90AA1, HSPH1, IFRD1, INHA, KEL, MATN4, MDGA1, MMP23B, MPO, MST1, MYCL, NAGLU, NR5A1, P2RX5, PCED1A, PIWIL1, PSAT1, PTPRZ1, SLC4A1, SPTB, ST6GALNAC2, TBXA2R, TCF23, TDRKH, TEX11, TNMD, TNNI2, TPRA1, TRIT1, UCP2, UPK1B
Column: 12864_2016_2396_MOESM4_ESM.xlsx-Additional_file_3-Unnamed_19

Genes (36): ACTG2, APOA2, AQP2, ARX, ASPG, CNTN4, COL20A1, COL4A3, CPLX2, CPNE4, CPS1, DPYSL4, ELMOD1, EYA1, FABP4, GREB1, GYS2, HOXC10, HSD17B1, KDM6B, MPI, MYH11, NCAN, NPTX1, PCSK9, RDH10, SLC30A9, SMAD1, TBC1D9, TENM2, TSHZ3, TXNDC5, UBE2E2, UCHL1, VSTM2B, WIF1
Column: 12864_2016_2396_MOESM4_ESM.xlsx-Additional_file_3-Unnamed_25

Genes (78): ACSF3, AGMAT, AHSG, ALDOB, AMDHD1, AMH, AMN, ANK1, ANPEP, AOC1, APOA1, CA13, CALB1, CFP, CLCNKB, CLEC18A, CLEC3B, CLTRN, CLU, COL9A1, CPA3, CPT1B, CPXM2, CREB3L3, EIF4A2, ELN, ESPNL, F13A1, FGB, FMO2, FTCD, GALNT5, GGT1, GIGYF1, GJB1, GPX3, GSTP1, HIF3A, HOGA1, IFIH1, IFIT5, IFRD1, INHA, ITGB6, JSRP1, LGALS2, MATN4, ME3, MIOX, MOV10, NHERF4, NRN1, P4HA2, PAMR1, PCYOX1, PHKA1, PLP1, PM20D1, PNMT, PRELP, RENBP, RIGI, SERPINF1, SLC23A1, SLC26A9, SLC5A11, SLC5A2, SLC60A1, SLC6A18, STAR, STAT1, TEX15, TFR2, TNNI2, TRPC4AP, TSPAN9, UCP2, UPK3A
Column: 12864_2016_2396_MOESM4_ESM.xlsx-Additional_file_3-Unnamed_31

Genes (69): ACE, ADAM28, AHDC1, AMH, AMHR2, APOA1, ATP6V0D2, BABAM1, BCL6, CALB1, CAPSL, CAVIN2, CEBPA, CECR2, CLU, CYGB, DCUN1D2, EIF4A2, ESPNL, FAT2, FGGY, FTCD, GALNT5, HIPK2, HMBOX1, ID4, IFRD1, ITGB6, JSRP1, KCNJ16, LACTB2, LAMA2, LAMA3, LPP, MDGA1, ME3, MRPL34, MYO18B, NBEAL2, NFIC, NTNG2, OSGIN1, OTOGL, P2RX5, PCYOX1, PHKA1, PKD1, PNRC1, PRELP, PRXL2C, RANBP3L, ROBO3, SLC15A1, SLC1A4, SLC26A9, SLC5A12, SLC60A1, SP1, ST6GALNAC2, TCEA3, TNMD, TNNI2, TNRC6B, TRPC4AP, TTR, UCP2, UPK3A, USP33, ZFHX3
Column: 12864_2016_2396_MOESM3_ESM.xlsx-Additional_file_2_1-Unnamed_1

Genes (69): ACTA2, ACTG2, ADAM19, ADAMTS15, ANGPTL1, APCDD1L, APOC1, ARG2, CAVIN1, CCDC3, CCK, CCN2, CHGB, CNDP1, CNN1, COL11A1, COL12A1, COL8A2, CRABP2, CSRP2, CTH, DBH, DECR2, ELN, FABP7, FAP, FBLN2, FBLN5, FRZB, FSTL5, GLB1L2, GPX3, GYS2, HEY2, HOXA10, HOXB3, HOXC10, HPGDS, KDM6B, LMOD1, MXRA5, MYBL2, MYLK, NDUFA6, NMRK2, OSTN, PAX8, PCBP4, PLAC9, PRDM6, PRSS35, RASL11B, SHISA2, SLC18A1, SLC23A1, SLC5A10, SLC5A8, SLIT3, SMOC2, SOX10, SPAG5, SULF1, SYNPO, TAGLN, TBX18, THBS2, UCHL1, UHRF1, VIPR2
Column: 12864_2016_2396_MOESM3_ESM.xlsx-Additional_file_2_1-Unnamed_7

Genes (200): A2M, ACTA1, ACTA2, ACTC1, ACTG2, ADAMTS15, ADAMTSL4, ALAS2, AMH, AMHR2, ANGPTL1, ANK1, APCDD1L, APOA1, AQP1, AUP1, BGN, BLVRB, BOC, C1QTNF5, CA13, CAV1, CAVIN1, CCN1, CCN2, CCND3, CDH19, CDK2, CEBPA, CFD, CHRD, CLEC11A, CLEC3B, CLU, CNN1, COL11A1, COL12A1, COL14A1, COL15A1, COL1A2, COL2A1, COL6A2, COL8A2, CPA3, CPE, CPLX2, CPXM1, CRABP2, CREB3L1, CRIP1, CSRP2, CYGB, DCLRE1B, DES, DMTN, EBF3, ELN, EMILIN1, EMP3, ENTPD2, EPB42, EPOR, ERF, F8, FABP7, FAP, FBL, FBLN2, FBLN5, FILIP1L, FMNL1, FMO1, FOXM1, FTH1, GATA1, GATA6, GINS4, GLDC, GPX3, HBA2, HDGF, HEMGN, HIC1, HOXC10, HSD17B1, HSPB1, HTRA3, IGSF8, ILK, INHA, INHBB, IPO4, ITGA11, ITGA2B, KEL, KLF2, LMF2, LMO2, LMOD1, LSS, LTBP2, LTBP3, LTBP4, LUM, MATN4, MCAM, MCM2, MCM3, MCM4, MCM7, MDGA1, MFAP5, MKX, MMP23B, MPO, MYBL2, MYCL, MYH11, MYL9, NAGLU, NBL1, NCAN, NCAPH2, NCKIPSD, NFE2, NFIX, NMRK2, OLFML3, OSTN, P3H4, PBK, PDE4A, PDGFRL, PDLIM3, PGM5, PIR, PIWIL1, PIWIL4, PLAC9, PLK1, PLP1, PMEL, POLA2, PRMT5, PRSS35, PSAT1, PTPRZ1, RASL11B, RHBDL1, RRM1, S100A10, S100A13, SF3B4, SFRP2, SLC30A2, SLC4A1, SLC6A9, SLIT3, SMOC2, SOX10, SPAG5, SPTB, SRPX, SRXN1, ST6GALNAC2, SYNPO, TAGLN, TAGLN2, TAL1, TBX1, TDRD1, TDRKH, TEX11, TFRC, TGFB1I1, TGFB3, THBD, THBS2, TIMELESS, TIMP1, TIMP2, TIPE1, TM6SF2, TMOD4, TNMD, TNNC2, TNNI2, TNNI3, TP53, TUBA4A, TUBB3, UCP2, UHRF1, UPK1B, UROD, VEGFD, WIF1, WSCD2, XXYLT1, ZNF541
Column: 12864_2016_2396_MOESM3_ESM.xlsx-Additional_file_2_1-Unnamed_13

Genes (229): AAK1, ABCD3, ABL2, ACE2, ACSS3, ADAM28, AFF4, AGR2, AGTR1, AGXT2, AHCYL1, ALDH1A3, ALDH8A1, ALKBH5, AMACR, APOA2, APOB, AQP2, ARAP2, ARHGAP32, ARHGEF12, ARHGEF17, ARHGEF28, ARNT2, ARVCF, ASAH1, ATP6V0D2, ATRNL1, BCAR3, CA8, CALB1, CASZ1, CBS, CBX6, CCK, CDHR5, CELSR1, CELSR2, CEMIP, CEP170B, CERKL, CLCNKB, CLDN8, CLTRN, CNDP1, CPEB4, CTH, CUBN, DAAM2, DCBLD1, DCDC2, DICER1, DIP2B, DNAH5, DUOX2, EHHADH, ELOVL7, EMX1, ERC1, ESPNL, EXOC3L4, FAT2, FCSK, FDXR, FGFR3, FRAS1, FREM1, FZD5, GALNT5, GLYCTK, GNA13, GNE, GPLD1, GPRIN3, GRIA3, GRIP1, GRIP2, GRTP1, GSTZ1, GYS2, HAAO, HIPK2, HNF1B, HNF4A, HOXC5, HSD11B2, HSD17B2, IFT80, IGF1R, IGF2BP1, INSR, IPMK, ITIH5, JPH2, KCNJ10, KCNJ16, KCNK3, KIF13B, KIF21A, KIF24, KLHL3, KMT2A, KYAT3, LDB3, LNPEP, LPP, LRCH1, LRP2, LRP6, LRRC8D, LRSAM1, MAOB, MBNL3, ME2, MOGAT1, MPRIP, MTCL2, MTMR12, MTTP, MYO18B, MYO6, MYO7B, NCOA2, NDNF, NDRG1, NEFL, NEFM, NELFA, NFAT5, NFIC, NNT, NPC1, NTS, NUDT4, NWD2, OIT3, OTOGL, PALMD, PARD3B, PATJ, PCBD1, PCK1, PDE1C, PDK4, PEAK1, PGAP6, PKD1, PKHD1, PLA2R1, PLEKHH1, PP2D1, PPFIBP2, PPP1R12B, PPP1R17, PRLR, PROSER2, PTPRQ, RANBP3L, RASA4, RASAL2, RASGEF1C, RASGRF1, RBM47, RC3H1, RCOR1, RRAD, RREB1, RSF1, RTTN, RXRA, SACS, SALL3, SCN1A, SCRN1, SELENBP1, SERPINB5, SETBP1, SETD1B, SGK2, SHROOM4, SIPA1L1, SLC12A1, SLC15A1, SLC22A16, SLC22A4, SLC26A9, SLC37A3, SLC4A4, SLC5A10, SLC5A8, SLC6A15, SLC6A18, SLC6A19, SOAT1, SORD, SORL1, SPATA13, SPOCK2, STAR, STEAP1, SUCLG2, TANC2, TAP2, TET3, TFAP2B, TGM3, TMEM52B, TMPRSS2, TMPRSS9, TNRC6B, TOX3, TPPP, TRERF1, TRPM6, TSHZ1, TSPAN9, TST, TTLL9, UBE2O, UHMK1, UNC80, UPK3A, UROC1, UTRN, WNK1, XDH, ZBED6, ZBTB7A, ZFHX3
Column: 12864_2016_2396_MOESM3_ESM.xlsx-Additional_file_2_1-Unnamed_19

Genes (66): ABI3BP, ADAMTS8, AHSG, AMH, APOA1, ARG2, BCAS1, C7, CADPS, CALML4, CLCNKB, CLTRN, CNDP1, COL9A1, CPA3, CPE, DBH, DOT1L, EHHADH, ELN, FKBP5, FRAS1, G6PC1, GAP43, GGT1, GPX3, HSD11B2, IFIT5, ISLR2, KCNK3, KIF1A, MATN4, MBNL3, MLLT11, MPZ, MPZL2, NDRG1, NEFL, NRN1, PCK1, PLP1, PNMT, PTPRR, RET, SERINC5, SLC18A2, SLC23A1, SLC25A15, SLC26A9, SLC4A4, SLC5A1, SLC5A10, SLC5A8, SLC6A18, SRGN, STAR, STMN3, TAP2, TGM3, TH, TM4SF4, TSPAN9, TUBB3, UHMK1, UPK3A, WIF1
Column: 12864_2016_2396_MOESM3_ESM.xlsx-Additional_file_2_1-Unnamed_25

Genes (20): ACTG2, ALDH1A2, ARX, COL11A1, CRABP2, EPHA10, EPOR, GJA5, GPR37L1, HEMGN, HOXC10, MYO18B, NPTX1, OSTN, SLC4A1, SMOC2, SPEG, SYNPO, TMOD4, TNNI3
Column: 12864_2016_2396_MOESM3_ESM.xlsx-Additional_file_2_1-Unnamed_31

Genes (57): AMH, AMHR2, APOA1, CALB1, CAVIN2, COL21A1, COL28A1, CORIN, CRISPLD2, CYGB, EPB42, ERBB4, F3, FABP4, FAP, FMO1, GAS2, GJA1, GPR37L1, HEMGN, HIPK2, HMBOX1, HSD17B1, HTRA3, ID4, JSRP1, LAMA3, LRP2, LUM, MAMDC2, MCM8, MDGA1, ME3, MKX, MRPL34, MYH11, OSGIN1, PI15, PIWIL1, PPP1R3C, PRELP, PXDNL, RINT1, S100A10, SFRP2, SLC15A1, SLC26A9, ST6GALNAC5, STARD5, TBC1D9, THBD, TMOD4, TNMD, TNNI2, TNRC6B, TTR, UPK1B
Column: 12864_2016_2396_MOESM3_ESM.xlsx-Additional_file_2_2-Unnamed_1

Genes (68): ACADVL, ACTA2, ACTG2, ADAM19, ADGRF5, APOA2, ARG2, B3GAT1, CADPS, CCK, CCN2, CHGB, CHRNA3, CNDP1, CNN1, COL11A1, COL8A2, CTH, DBH, EYA2, FBLN2, FKBP5, FSTL5, FZD5, GATA5, GPX3, GYS2, HEY2, HOXA10, HOXB3, HOXC10, HSD17B2, JPH2, LMOD1, MGAT5B, MYO1A, MYO1H, NEFL, OGDHL, OSR2, OSTN, PALMD, PAX8, PKIB, RET, RGS4, RIMBP2, ROS1, SARDH, SCARB1, SCG2, SEZ6, SLC15A2, SLC18A1, SLC25A29, SLC31A1, SLC35H1, SLC5A10, SMOC2, SOAT1, STAR, STEAP1, SULF1, SYNPO, TAGLN3, TBX18, TH, UNC80
Column: 12864_2016_2396_MOESM3_ESM.xlsx-Additional_file_2_2-Unnamed_7

Genes (147): ACTA1, ACTA2, ACTG2, ADAM19, ADAMTS15, ADAMTS2, ADAMTSL4, ADGRF5, ALPL, AMH, ANK1, AOC1, AP3S2, AP5B1, APCDD1L, APOA1, ASS1, ATP1A3, AUP1, B3GAT1, BLVRB, C1QTNF5, CACNB3, CADPS, CAV1, CAVIN1, CCDC3, CCN2, CDH19, CDO1, CELSR3, CFD, CFP, CHGB, CHRD, CLEC11A, CLEC3B, CLN3, CLU, CNN1, COL11A1, COL12A1, COL1A2, COL8A2, CPE, CPLX3, CPXM1, CRABP2, CRIP1, DBH, DMTN, DQX1, ECEL1, EEF1A2, ELN, EMILIN1, EPOR, ERF, F8, FBLN2, FBLN5, FERMT3, FKBP5, FNDC1, FRZB, GATA1, GPX3, HEY2, HOXC10, HSD17B11, HTRA1, INHA, ISLR2, ITGA5, ITGA7, JAG1, JPH2, KLF2, LINGO1, LMOD1, LTBP4, MARVELD1, MCAM, MEOX2, MFAP5, MMP11, MPZ, MYH11, NCKAP5L, NEFH, NEFL, NFIX, NFKBIB, NUPR1, OLFML2A, OSTN, PDZD7, PGM5, PIPOX, PLAC9, PPP2R2C, PRDM6, PRNP, PTHLH, PTPRR, RARG, RET, RIMBP2, S100A13, SALL2, SCARA3, SCG2, SERPINF1, SEZ6, SEZ6L, SLC18A1, SLC18A2, SLC23A3, SLC34A1, SLC35H1, SLC4A1, SLC5A12, SLC5A2, SMOC2, SOX10, STAR, STK32B, STMN4, SULF1, SULT1A1, SYNPO, TAC1, TAGLN, TAGLN3, TAL1, TFPI2, TH, THBS2, TIMP1, TONSL, TREH, TUBA4A, TUBB3, UCP2, VSTM2B, WSCD2, ZFTRAF1
Column: 12864_2016_2396_MOESM3_ESM.xlsx-Additional_file_2_2-Unnamed_13

Genes (78): ADAMTS12, ADAMTS9, AHCYL1, ANKEF1, AQP2, ARVCF, ATP4A, ATP6V1C2, BMP5, BNC1, CALB1, CCDC181, CECR2, CEP350, CLDN8, CMC2, CRISPLD2, DCBLD1, DCDC2, DDX6, DNAI1, EDC3, EFHC2, ENPP5, ERBB4, ERC1, EXOC3L4, FABP5, FRAS1, FREM1, GJA1, GNE, HDHD5, HIPK2, HMBOX1, HMGA2, HOXC5, HYDIN, IGF1R, IGSF10, JSRP1, KLHL3, LPP, LRP2, MAMDC2, MAN1B1, MPRIP, MTCL2, NUDT4, OTOGL, PAMR1, PKHD1, PLEKHH1, PPP1R17, PPP1R3C, RCOR1, RFX3, RNASEL, RSF1, SDC4, SERPINB5, SGK2, SLC22A5, SLC45A2, SLC6A12, SLC6A18, SRGN, ST6GALNAC4, STC1, TET3, TGFBI, TGM3, TNFRSF19, TNRC6B, TRPM6, UGT8, UTRN, ZFHX3
Column: 12864_2016_2396_MOESM3_ESM.xlsx-Additional_file_2_2-Unnamed_19

Genes (53): AMHR2, APOA1, CCNJL, CFD, CLU, COL4A3, COL4A4, CPLX2, CYGB, DMRT1, EYA1, FABP7, GLDN, GPX3, HSD17B1, ISLR2, LMO3, MDGA1, MGAM, MINAR1, MKX, MLLT11, MMP23B, MPZ, MSH6, MYBL2, MYCL, MYH11, NAGLU, NCAN, NDC80, NOS2, NRN1, PCSK9, PIR, PIWIL1, PLP1, PSAT1, PTPRR, PTPRZ1, RHBDL1, SALL1, SEMA5A, SEMA7A, SNCA, TBXA2R, TM6SF2, TMEM200A, TNMD, TNNI2, TUBB3, UPK1B, WIF1
Column: 12864_2016_2396_MOESM3_ESM.xlsx-Additional_file_2_2-Unnamed_25

Genes (32): ACE, ADAMTS15, ALDH1A2, ANPEP, CCN2, CLN3, COL11A1, COL8A2, CRABP2, FBLN2, FOXC2, GJA5, HOXB3, ID2, JPH2, NDNF, NPHS1, NPHS2, OIT3, OSTN, PALMD, PODXL, PRDM6, PTPRQ, SHISA2, SLC35H1, SLC4A1, SLC5A2, SMOC2, SYNPO, THBS4, TTR
Column: 12864_2016_2396_MOESM3_ESM.xlsx-Additional_file_2_2-Unnamed_31

Paper: PMC4727388
